Paper: PMC5444956
Source: Rummagene, which extracts columns of genes from supplementary tables. Genes are given as human symbols even where the study used another organism, and not in the table's order.

Column: v1.xml-Table_II-Gene
Genes (21): AHRR, ALDH5A1, CCDC62, CCDC77, CDSN, DOP1A, DSC1, EHMT1, FLYWCH1, KIAA0586, MROH7, N4BP2, NLN, OR2T6, OR52E4, POLD1, PRTG, RAD23A, SMIM21, THOC6, YEATS2
